Paper: PMC3422411
Source: Rummagene, which extracts columns of genes from supplementary tables. Genes are given as human symbols even where the study used another organism, and not in the table's order.

Column: NIHMS368888-supplement-1.docx-0-Entrez_symbol
Caption: lines. We have listed 11 top candidate mRNA targets cross validated using TargetScan analysis (**Supplementary Table 1**)
Genes (11): NCOR2, SLC9A6, AGO3, DHODH, AP2B1, MPZL1, EPHA4, RRP1B, MED29, EAF1, DIS3
